Source: Rummagene, which extracts columns of genes from supplementary tables. Genes are given as human symbols even where the study used another organism, and not in the table's order.

Genes (5): C2, C3, C4A, C5, C6
Column: main.nxml-Table_2-Unnamed_0

Paper: PMC11004700
